Paper: PMC3556027
Gene lists read by software from the paper's tables and supplementary files (Rummagene). Names were converted to human gene symbols, whatever the organism studied; row order is not kept.

Column: pone.0054785.s005.xlsx-Suppl_Table_3_RMvsControl_4w-geneName
Caption: six lists of differentially expressed probe sets were obtained for all comparisons (Tables S2, **S3**)  Differentially expressed probe sets in the infarct core compared with control tissue at 1 week post-MI. (XLSX)  Click here for additional data file
Genes (120): ABHD17B, ABHD17C, ABLIM3, ACADVL, ACTA2, ADGB, ADGRL2, ALDH4A1, AMY2B, ARFGAP3, ARMCX2, ARMCX4, ATXN7, AXL, BAD, BCAS4, C14orf132, CCDC15, CDIPT, CDON, CEMIP2, CHM, CNTF, COL11A1, DACT3, DAO, DDR2, DDX17, DDX3X, DLC1, DOCK9, DPYSL3, DSTN, DYNLT1, EEF1A1, EGLN1, EMP3, FRK, GLDN, GPRC5C, GXYLT1, HBA2, HBD, HDAC3, HSF4, HYAL2, IFI44L, INHBB, KDM6A, L2HGDH, LAMB1, LAP3, LENG8, LIN7C, MAOA, MAP4, MBNL1, MCCC1, MEI1, MINDY2, MMUT, MRPS35, MTSS1, MTUS1, NAV1, NAV2, NDUFB5, NELFE, NFIC, NR4A2, NREP, OAZ2, PAQR3, PELI1, PIK3C2A, PKIG, POT1, PPIL2, PPP1CA, PPP1R12B, PSMF1, RAB11A, RAP1A, RASA1, RBM3, RDX, RESF1, RIMBP2, RRAD, S1PR1, SBNO1, SENP6, SH2B3, SHISAL2A, SLC25A6, SLC26A2, SLC29A1, SLC39A11, SNAP23, SNAP91, SPAG16, SPTBN1, SRPX2, STC1, STK16, STK39, SYCE2, TBX3, TENT5A, TFAM, TGFB1I1, THBS2, TIGD3, TMEM245, TMEM248, TMEM98, TSPAN8, TUBB2A, WDR1, ZSWIM6

Column: pone.0054785.s005.xlsx-Suppl_Table_3_RMvsControl_4w-Hugo_Symbol
Genes (115): ABHD17B, ABHD17C, ABLIM3, ACADVL, ACTA2, ADGB, ADGRL2, ALDH4A1, AMY2B, ARFGAP3, ARMCX2, ARMCX4, ATXN7, AXL, BAD, BCAS4, CCDC15, CDIPT, CEMIP2, CHM, CLOCK, CNTF, COL11A1, DACT3, DAO, DDR2, DDX17, DLC1, DOCK9, DPYSL3, DSTN, DYNLT1, EEF1A1, EGLN1, EMP3, FRK, GLDN, GPRC5C, HBA2, HBD, HDAC3, HSF4, HYAL2, IFI44L, INHBB, KDM6A, L2HGDH, LAMB1, LAP3, LENG8, LIN7C, MAOA, MAP4, MBNL1, MCCC1, MEI1, MINDY2, MMUT, MRPS35, MTSS1, MTUS1, NAV1, NAV2, NDUFB5, NFIC, NR4A2, NREP, OAZ2, PAQR3, PELI1, PIK3C2A, PKIG, POT1, PPIL2, PPP1CA, PPP1R12B, PSMF1, RAB11A, RAP1A, RASA1, RBM3, RDX, RESF1, RIMBP2, RRAD, S1PR1, SBNO1, SENP6, SH2B3, SHISAL2A, SLC25A6, SLC26A2, SLC29A1, SLC39A11, SNAP23, SNAP91, SPAG16, SPTBN1, SRPX2, STC1, STK16, STK39, SYCE2, TBX3, TENT5A, TFAM, TGFB1I1, THBS2, TIGD3, TMEM248, TMEM98, TSPAN8, TUBB2A, WDR1, ZSWIM6

Column: pone.0054785.s003.docx-0-Porcine_Gene
Caption: porcine FAM-labelled TaqMan® Gene Expression Assay (Applied Biosystems). The used primers are listed in **Table S1**  qRT-PCR Taqman® Gene Expression assays for porcine genes. (DOCX)  Click here for additional data file
Genes (13): ACVR2B, BID, BMP2, BMPR1A, GAPDH, GUSB, LMNA, NFKBIA, PGK1, SMAD1, TGFB3, TNFRSF1A, TP53

Column: pone.0054785.s004.xlsx-Suppl_Table_2_RMvsControl_1w-geneName
Caption: total of six lists of differentially expressed probe sets were obtained for all comparisons (**Tables S2**)  Differentially expressed probe sets in the remote myocardium compared with control tissue at 1 week post-MI. (XLSX)  Click here for additional data file
Genes (127): A2M, ABCA2, ABHD4, ABLIM3, ACTR8, ADAMTS3, AHCYL2, ALDH4A1, ANGPTL2, ANP32A, ARID5B, ARMCX4, AXL, B9D2, BAD, CCDC15, CCDC73, CCNJ, CDH11, CDON, CEMIP2, CHSY1, COL21A1, COL4A5, CPM, CREB5, CSNK2A1, CYLD, DAO, DCAKD, DCUN1D4, DDR2, DLC1, DOCK9, DPYSL3, EDIL3, EDNRB, ENPEP, EPS8, ERG, ETF1, FAM107B, FAM78B, FBXO32, FDFT1, FKBP5, FMO1, FRK, FSTL4, GADL1, GASK1B, GPR137C, GTPBP2, HBP1, HECA, HSPA14, HYAL2, IL1RAP, ILK, IQCK, JCAD, KLHL7, LAD1, LENG8, LHFPL2, LRRC17, MCC, MGAT4B, MRAS, MTPAP, NAA40, NASP, NAV1, NCOA7, NEBL, NHSL1, NOTCH4, NPR1, NREP, PAQR3, PDGFC, PELI1, PGM1, PIK3C2A, PKIG, PLA2G15, PLIN2, POGLUT2, PPM1A, PRKCH, PRPF39, PTPRA, PTPRG, QTGAL, RASSF1, RESF1, RNF144B, RNF19B, RRAD, RRBP1, RTN3, S1PR1, SCCPDH, SERHL2, SESN1, SETD7, SETDB1, SLC2A12, SLC66A3, SMTNL2, SRF, TACC1, TENT5A, TGFB1I1, TPPP3, TRAM2, TRIB2, TUBB, TUBB2A, UBC, URM1, USP45, USP46, VPS26B, ZDHHC9, ZSWIM6, ZYX

Column: pone.0054785.s004.xlsx-Suppl_Table_2_RMvsControl_1w-Hugo_Symbol
Genes (121): A2M, ABCA2, ABHD4, ABLIM3, ACTR8, ADAMTS3, AHCYL2, ALDH4A1, ANGPTL2, ANP32A, ARMCX4, AXL, B9D2, BAD, CCDC15, CCDC73, CCNJ, CDH11, CEMIP2, CHSY1, COL21A1, COL4A5, CPM, CREB5, CSNK2A1, CYLD, DAO, DCAKD, DCUN1D4, DDR2, DLC1, DOCK9, DPYSL3, EDIL3, EDNRB, ENPEP, EPS8, ERG, ETF1, FAM107B, FAM78B, FBXO32, FDFT1, FKBP5, FMO1, FRK, FSTL4, GADL1, GASK1B, GPR137C, GTPBP2, HBP1, HECA, HSPA14, HYAL2, IL1RAP, ILK, IQCK, JCAD, KLHL7, LAD1, LENG8, LHFPL2, LRRC17, MGAT4B, MRAS, MTPAP, NAA40, NASP, NAV1, NCOA7, NEBL, NHSL1, NPR1, NREP, PAQR3, PDGFC, PELI1, PGM1, PIK3C2A, PKIG, PLIN2, POGLUT2, PPM1A, PRKCH, PRPF39, PTPRA, PTPRG, QTGAL, RASSF1, RESF1, RNF144B, RNF19B, RRAD, RRBP1, RTN3, S1PR1, SCCPDH, SERHL2, SESN1, SETD7, SETDB1, SLC2A12, SLC66A3, SMTNL2, SRF, TACC1, TENT5A, TGFB1I1, TPPP3, TRAM2, TRIB2, TUBB2A, UBC, URM1, USP45, USP46, VPS26B, ZDHHC9, ZSWIM6, ZYX

Column: pone.0054785.s010.docx-0-TR
Caption: downstream at 1,4, and 6 weeks post-MI (20, 23, and 16 altered TRs, respectively) (**Table S8**)  Transcription regulators altered at 1, 4, and 6 weeks after infarction in the infarct core region. P values of overlap predicted by IPA are showed. TR = transcription regulator; FC = fold change. n.a. = non-altered expression; bold green = downregulated over time; bold red = upregulated over time; n.p. = non-predicted.(DOCX)  Click here for additional data file
Genes (26): CEBPB, EPAS1, EZH2, HEY1, HEY2, HIF1A, HMGA1, IRF3, JUN, KDM5B, KLF11, MBD2, MYOCD, MZF1, NOTCH3, PPARD, PPARGC1A, RB1, RELA, SATB1, SMAD1, SMAD3, SMARCA4, STAT6, TP53, TWIST1

Column: pone.0054785.s006.xlsx-Suppl_Table_4_RMvsControl_6w-geneName
Caption: lists of differentially expressed probe sets were obtained for all comparisons (Tables S2, S3, **S4**)  Differentially expressed probe sets in the remote myocardium compared with control tissue at 4 weeks post-MI. (XLSX)  Click here for additional data file
Genes (21): CBFB, CCDC15, CDIP1, CDON, DDX17, DUSP6, FRK, H2BC5, HBA2, LARP1, MAP2K5, MBNL1, MTSS1, NFIA, OAZ2, PAQR3, SKAP2, SPAG7, TIGD3, TOX4, UBC

Column: pone.0054785.s006.xlsx-Suppl_Table_4_RMvsControl_6w-Hugo_Symbol
Genes (20): CBFB, CCDC15, CDIP1, DDX17, DUSP6, FRK, H2BC5, HBA2, LARP1, MAP2K5, MBNL1, MTSS1, NFIA, OAZ2, PAQR3, SKAP2, SPAG7, TIGD3, TOX4, UBC
